Paper: PMC10011881
Gene lists read by software from the paper's tables and supplementary files (Rummagene). Names were converted to human gene symbols, whatever the organism studied; row order is not kept.

Column: ccr-22-2270_supplementary_tables_s1-14_suppts1-14.xlsx-Table_S7-Unnamed_10; ccr-22-2270_supplementary_tables_s1-14_suppts1-14.xlsx-Table_S7-Unnamed_20; ccr-22-2270_supplementary_tables_s1-14_suppts1-14.xlsx-Table_S7-Unnamed_30; ccr-22-2270_supplementary_tables_s1-14_suppts1-14.xlsx-Table_S7-Unnamed_40
Caption: Table S1: Clinico-demographic characteristics of single- and multi-PIK3CA mutant tumors; Table S2: Prevalence of single and multi-PIK3CA mutated tumors across all tumor types; Table S3: Prevalence of single and multi-PIK3CA mutated tumors across pan-tumor histological subtypes; Table S4: Prevalence of single and multi-PIK3CA mutated tumors in different receptor subgroups of breast cancer; Table S5: Clonality predictions for double PIK3CA mutated tumors in different tumor types; Table S6: Prediction of cis/trans orientation for double PIK3CA mutated tumors in different tumor types; Table S7: Patterns of co-occurrence and mutual exclusivity between multi-PIK3CA mutations and other gene alterations in the overall cohort and specific tumor types; Table S8: Comparison of co-occurring alterations in multi-PIK3CA and single-PIK3CA mutant tumors; Table S9: Prevalence of multi-PIK3CA mutations based on status of tumor mutational burden; Table S10: Breakdown of PIK3CA mutations in different classes of mutational signatures in patients with a high tumor mutational burden; Table S11: Prevalence of single- and multi-PIK3CA mutations based on tumor mutational burden and APOBEC signatures; Table S12: Prevalence of specific pairs of PIK3CA mutations across different tumor types; Table S13: Prevalence of specific pairs of PIK3CA mutations at the codon level, across different tumor types; Table S14: Codon enrichment between single and multi-PIK3CA mutant tumors across different tumor types  Click here for additional data file
Genes (549): ABL1, ABL2, ABRAXAS1, ACTB, ACVR1B, ADGRA2, AKT1, AKT2, AKT3, ALK, ALOX12B, AMER1, APC, APCDD1, AR, ARAF, ARFRP1, ARHGAP26, ARID1A, ARID1B, ARID2, ASMTL, ASXL1, ATM, ATR, ATRX, AURKA, AURKB, AXIN1, AXL, B2M, BACH1, BAP1, BARD1, BCL10, BCL11B, BCL2, BCL2A1, BCL2L1, BCL2L2, BCL6, BCL7A, BCOR, BCORL1, BCR, BIRC3, BLM, BMPR1A, BRAF, BRCA1, BRCA2, BRD4, BRIP1, BRSK1, BTG1, BTG2, BTK, CAD, CALR, CARD11, CASP8, CBFB, CBL, CCN6, CCND1, CCND2, CCND3, CCNE1, CCT6B, CD22, CD274, CD36, CD58, CD70, CD74, CD79A, CD79B, CDC50A, CDC73, CDH1, CDH2, CDH20, CDH5, CDK12, CDK4, CDK6, CDK8, CDKN1A, CDKN1B, CDKN2A, CDKN2B, CDKN2C, CEBPA, CHD2, CHD4, CHEK1, CHEK2, CHUK, CIC, CIITA, CILK1, CKS1B, CPS1, CRBN, CREBBP, CRKL, CRLF2, CSF1R, CSF3R, CTCF, CTNNA1, CTNNB1, CUL3, CUL4A, CUL4B, CUX1, CXCR4, CYLD, CYP17A1, DAXX, DDR1, DDR2, DDX3X, DICER1, DIS3, DNM2, DNMT3A, DOT1L, DTX1, DUSP9, EBF1, ECT2L, EED, EGFR, ELP2, EMSY, EP300, EPHA3, EPHA5, EPHA6, EPHA7, EPHB1, EPHB4, EPHB6, EPOR, ERBB2, ERBB3, ERBB4, ERCC4, ERG, ERRFI1, ESR1, ETS1, ETV1, ETV4, ETV5, ETV6, EWSR1, EZH2, FAF1, FANCA, FANCC, FANCD2, FANCE, FANCF, FANCG, FANCI, FANCL, FANCM, FAS, FAT1, FAT3, FBXO11, FBXO31, FBXW7, FGF10, FGF12, FGF14, FGF19, FGF23, FGF3, FGF4, FGF6, FGF7, FGFR1, FGFR2, FGFR3, FGFR4, FH, FHIT, FLCN, FLT1, FLT3, FLT4, FOXL2, FOXO1, FOXO3, FOXP1, FRS2, FUBP1, GABRA6, GADD45B, GALNT12, GATA1, GATA2, GATA3, GATA4, GATA6, GEN1, GID4, GLI1, GNA11, GNA12, GNA13, GNAQ, GNAS, GREM1, GRIN2A, GRM3, GSK3B, GTSE1, H1-2, H1-3, H1-4, H2AC11, H2AC16, H2AC17, H2AC6, H2BC11, H2BC12, H2BC17, H3-3A, H3C2, HDAC1, HDAC4, HDAC7, HGF, HLA-A, HLA-B, HLA-C, HNF1A, HOXB13, HRAS, HSD3B1, HSP90AA1, ID3, IDH1, IDH2, IGF1, IGF1R, IGF2, IGF2R, IGH, IGK, IGL, IKBKE, IKZF1, IKZF2, IKZF3, IL7R, INHBA, INPP4B, INPP5D, INSR, IRF1, IRF2, IRF4, IRF8, IRS2, JAK1, JAK2, JAK3, JARID2, JUN, KAT6A, KDM2B, KDM4C, KDM5A, KDM5C, KDM6A, KDR, KEAP1, KEL, KIT, KLHL6, KMT2A, KMT2C, KMT2D, KRAS, LEF1, LMO1, LRP1B, LRP6, LRRK2, LTK, LYN, LZTR1, MAF, MAGED1, MAGI2, MALT1, MAP2K1, MAP2K2, MAP2K4, MAP3K1, MAP3K13, MAP3K14, MAP3K6, MAP3K7, MAPK1, MCL1, MDM2, MDM4, MED12, MEF2B, MEF2C, MEN1, MERTK, MET, MIB1, MITF, MKI67, MKNK1, MKNK2, MLH1, MPL, MRE11, MSH2, MSH3, MSH6, MST1R, MTAP, MTOR, MUTYH, MYB, MYC, MYCL, MYCN, MYD88, MYO18A, NBN, NCOR1, NCOR2, NCSTN, NF1, NF2, NFE2L2, NFKBIA, NKX2-1, NOD1, NOTCH1, NOTCH2, NOTCH3, NOTCH4, NPM1, NRAS, NSD1, NSD2, NSD3, NT5C2, NTRK1, NTRK2, NTRK3, NUDT1, NUP93, NUP98, NUTM1, P2RY8, PAK3, PAK5, PALB2, PARP1, PARP2, PARP3, PARP4, PASK, PAX5, PBRM1, PC, PCBP1, PCLO, PDCD1, PDCD11, PDCD1LG2, PDGFRA, PDGFRB, PDK1, PHF6, PHLPP2, PIK3C2B, PIK3C2G, PIK3C3, PIK3CA, PIK3CB, PIK3CG, PIK3R1, PIK3R2, PIM1, PLCG2, PMS2, PNRC1, POLD1, POLE, POT1, PPARG, PPP2R1A, PPP2R2A, PRDM1, PREX2, PRKAR1A, PRKCI, PRKDC, PRKN, PRSS1, PRSS8, PTCH1, PTCH2, PTEN, PTPN11, PTPN2, PTPN6, PTPRD, PTPRO, QKI, RAC1, RAD21, RAD50, RAD51, RAD51B, RAD51C, RAD51D, RAD52, RAD54L, RAF1, RANBP2, RARA, RASGEF1A, RB1, RBM10, REL, RELN, RET, RHOA, RICTOR, RNF43, ROS1, RPA1, RPL11, RPL13, RPTOR, RSPO2, RUNX1, RUNX1T1, S1PR2, SDC4, SDHA, SDHB, SDHC, SDHD, SETBP1, SETD2, SF3B1, SGK1, SH2B3, SLIT2, SMAD2, SMAD3, SMAD4, SMARCA1, SMARCA4, SMARCB1, SMARCD1, SMC1A, SMC3, SMO, SNCAIP, SOCS1, SOCS2, SOCS3, SOX10, SOX2, SOX9, SPEN, SPOP, SPTA1, SRC, SRSF2, STAG2, STAT3, STAT4, STAT5A, STAT5B, STAT6, STK11, SUFU, SUZ12, SYK, TAF1, TBL1XR1, TBX3, TCF3, TCL1A, TEK, TENT5C, TERT, TET2, TGFBR2, TIPARP, TLL2, TMPRSS2, TNF, TNFAIP3, TNFRSF11A, TNFRSF14, TNFRSF17, TNKS, TNKS2, TOP1, TOP2A, TP53, TP53BP1, TP63, TRAF2, TRAF3, TRAF5, TRG, TRRAP, TSC1, TSC2, TSHR, TUSC3, TYK2, TYRO3, U2AF1, U2AF2, VEGFA, VHL, WDR90, WT1, XPO1, XRCC2, XRCC3, YY1AP1, ZBTB2, ZMYM3, ZNF217, ZNF703, ZNRF3, ZRSR2

Column: ccr-22-2270_supplementary_tables_s1-14_suppts1-14.xlsx-Table_S8-Table_S8_Comparison_of_co-occurring_alterations_in_multi-PIK3CA_and_single-PIK3CA_mutant_tumors; ccr-22-2270_supplementary_tables_s1-14_suppts1-14.xlsx-Table_S8-Unnamed_11; ccr-22-2270_supplementary_tables_s1-14_suppts1-14.xlsx-Table_S8-Unnamed_22; ccr-22-2270_supplementary_tables_s1-14_suppts1-14.xlsx-Table_S8-Unnamed_33; ccr-22-2270_supplementary_tables_s1-14_suppts1-14.xlsx-Table_S8-Unnamed_44
Genes (548): ABL1, ABL2, ABRAXAS1, ACTB, ACVR1B, ADGRA2, AKT1, AKT2, AKT3, ALK, ALOX12B, AMER1, APC, APCDD1, AR, ARAF, ARFRP1, ARHGAP26, ARID1A, ARID1B, ARID2, ASMTL, ASXL1, ATM, ATR, ATRX, AURKA, AURKB, AXIN1, AXL, B2M, BACH1, BAP1, BARD1, BCL10, BCL11B, BCL2, BCL2A1, BCL2L1, BCL2L2, BCL6, BCL7A, BCOR, BCORL1, BCR, BIRC3, BLM, BMPR1A, BRAF, BRCA1, BRCA2, BRD4, BRIP1, BRSK1, BTG1, BTG2, BTK, CAD, CALR, CARD11, CASP8, CBFB, CBL, CCN6, CCND1, CCND2, CCND3, CCNE1, CCT6B, CD22, CD274, CD36, CD58, CD70, CD74, CD79A, CD79B, CDC50A, CDC73, CDH1, CDH2, CDH20, CDH5, CDK12, CDK4, CDK6, CDK8, CDKN1A, CDKN1B, CDKN2A, CDKN2B, CDKN2C, CEBPA, CHD2, CHD4, CHEK1, CHEK2, CHUK, CIC, CIITA, CILK1, CKS1B, CPS1, CRBN, CREBBP, CRKL, CRLF2, CSF1R, CSF3R, CTCF, CTNNA1, CTNNB1, CUL3, CUL4A, CUL4B, CUX1, CXCR4, CYLD, CYP17A1, DAXX, DDR1, DDR2, DDX3X, DICER1, DIS3, DNM2, DNMT3A, DOT1L, DTX1, DUSP9, EBF1, ECT2L, EED, EGFR, ELP2, EMSY, EP300, EPHA3, EPHA5, EPHA6, EPHA7, EPHB1, EPHB4, EPHB6, EPOR, ERBB2, ERBB3, ERBB4, ERCC4, ERG, ERRFI1, ESR1, ETS1, ETV1, ETV4, ETV5, ETV6, EWSR1, EZH2, FAF1, FANCA, FANCC, FANCD2, FANCE, FANCF, FANCG, FANCI, FANCL, FANCM, FAS, FAT1, FAT3, FBXO11, FBXO31, FBXW7, FGF10, FGF12, FGF14, FGF19, FGF23, FGF3, FGF4, FGF6, FGF7, FGFR1, FGFR2, FGFR3, FGFR4, FH, FHIT, FLCN, FLT1, FLT3, FLT4, FOXL2, FOXO1, FOXO3, FOXP1, FRS2, FUBP1, GABRA6, GADD45B, GALNT12, GATA1, GATA2, GATA3, GATA4, GATA6, GEN1, GID4, GLI1, GNA11, GNA12, GNA13, GNAQ, GNAS, GREM1, GRIN2A, GRM3, GSK3B, GTSE1, H1-2, H1-3, H1-4, H2AC11, H2AC16, H2AC17, H2AC6, H2BC11, H2BC12, H2BC17, H3-3A, H3C2, HDAC1, HDAC4, HDAC7, HGF, HLA-A, HLA-B, HLA-C, HNF1A, HOXB13, HRAS, HSD3B1, HSP90AA1, ID3, IDH1, IDH2, IGF1, IGF1R, IGF2, IGF2R, IGH, IGK, IGL, IKBKE, IKZF1, IKZF2, IKZF3, IL7R, INHBA, INPP4B, INPP5D, INSR, IRF1, IRF2, IRF4, IRF8, IRS2, JAK1, JAK2, JAK3, JARID2, JUN, KAT6A, KDM2B, KDM4C, KDM5A, KDM5C, KDM6A, KDR, KEAP1, KEL, KIT, KLHL6, KMT2A, KMT2C, KMT2D, KRAS, LEF1, LMO1, LRP1B, LRP6, LRRK2, LTK, LYN, LZTR1, MAF, MAGED1, MAGI2, MALT1, MAP2K1, MAP2K2, MAP2K4, MAP3K1, MAP3K13, MAP3K14, MAP3K6, MAP3K7, MAPK1, MCL1, MDM2, MDM4, MED12, MEF2B, MEF2C, MEN1, MERTK, MET, MIB1, MITF, MKI67, MKNK1, MKNK2, MLH1, MPL, MRE11, MSH2, MSH3, MSH6, MST1R, MTAP, MTOR, MUTYH, MYB, MYC, MYCL, MYCN, MYD88, MYO18A, NBN, NCOR1, NCOR2, NCSTN, NF1, NF2, NFE2L2, NFKBIA, NKX2-1, NOD1, NOTCH1, NOTCH2, NOTCH3, NOTCH4, NPM1, NRAS, NSD1, NSD2, NSD3, NT5C2, NTRK1, NTRK2, NTRK3, NUDT1, NUP93, NUP98, NUTM1, P2RY8, PAK3, PAK5, PALB2, PARP1, PARP2, PARP3, PARP4, PASK, PAX5, PBRM1, PC, PCBP1, PCLO, PDCD1, PDCD11, PDCD1LG2, PDGFRA, PDGFRB, PDK1, PHF6, PHLPP2, PIK3C2B, PIK3C2G, PIK3C3, PIK3CB, PIK3CG, PIK3R1, PIK3R2, PIM1, PLCG2, PMS2, PNRC1, POLD1, POLE, POT1, PPARG, PPP2R1A, PPP2R2A, PRDM1, PREX2, PRKAR1A, PRKCI, PRKDC, PRKN, PRSS1, PRSS8, PTCH1, PTCH2, PTEN, PTPN11, PTPN2, PTPN6, PTPRD, PTPRO, QKI, RAC1, RAD21, RAD50, RAD51, RAD51B, RAD51C, RAD51D, RAD52, RAD54L, RAF1, RANBP2, RARA, RASGEF1A, RB1, RBM10, REL, RELN, RET, RHOA, RICTOR, RNF43, ROS1, RPA1, RPL11, RPL13, RPTOR, RSPO2, RUNX1, RUNX1T1, S1PR2, SDC4, SDHA, SDHB, SDHC, SDHD, SETBP1, SETD2, SF3B1, SGK1, SH2B3, SLIT2, SMAD2, SMAD3, SMAD4, SMARCA1, SMARCA4, SMARCB1, SMARCD1, SMC1A, SMC3, SMO, SNCAIP, SOCS1, SOCS2, SOCS3, SOX10, SOX2, SOX9, SPEN, SPOP, SPTA1, SRC, SRSF2, STAG2, STAT3, STAT4, STAT5A, STAT5B, STAT6, STK11, SUFU, SUZ12, SYK, TAF1, TBL1XR1, TBX3, TCF3, TCL1A, TEK, TENT5C, TERT, TET2, TGFBR2, TIPARP, TLL2, TMPRSS2, TNF, TNFAIP3, TNFRSF11A, TNFRSF14, TNFRSF17, TNKS, TNKS2, TOP1, TOP2A, TP53, TP53BP1, TP63, TRAF2, TRAF3, TRAF5, TRG, TRRAP, TSC1, TSC2, TSHR, TUSC3, TYK2, TYRO3, U2AF1, U2AF2, VEGFA, VHL, WDR90, WT1, XPO1, XRCC2, XRCC3, YY1AP1, ZBTB2, ZMYM3, ZNF217, ZNF703, ZNRF3, ZRSR2
